Paper: PMC12536217
Source: Rummagene, which extracts columns of genes from supplementary tables. Genes are given as human symbols even where the study used another organism, and not in the table's order.

Column: ECE3-15-e72286.nxml-TABLE_2-Gene
Genes (8): ABCD4 AQP5 HMGB4 IQCB1 POLDIP3 PRKAG3 RDX TOMM40L

Column: ECE3-15-e72286-s004.xlsx-BAGs-Table_S1_The_gene_list_of_body_size_associated_genes_BAGs_positively_selected_genes_PSGs_and_rapidly_evolving_genes_REGs
Genes (133): ABCD4 ABCG5 ABLIM3 ABRA ACOX2 ADPRH APBA2 APOA5 AQP3 AQP5 ARMC6 ARRDC4 BIN3 CA1 CALHM5 CALR3 CAPZB CCDC171 CCR7 CDC40 CENPK CFAP45 CFDP1 CHRNA2 CHST13 CIMIP3 CLIC3 CLVS1 COMMD4 CREB3 CRISP1 CSN3 CTNNA3 CTSO CTTNBP2NL CYLD DMTF1 DUOXA1 ECRG4 ELOVL3 ERCC6L2 EVC FAH FCGRT FCHSD1 FECH FGF22 FH FOXN1 FOXO4 FSTL4 FTCD G6PC2 GALM GJB3 GLRA1 GPRC5B GRK7 HMGB4 HOMER3 HPS3 HRH1 IAH1 IL26 IL6 IQCB1 KCNH1 KLK14 LGI4 LIMCH1 LIPH LMX1A LRRC18 LYRM4 MAPK11 METTL5 MKNK1 MOXD1 MROH2A MRPL20 MYCN NAALADL2 NCAM1 NOL4 NOTO NUDT15 OTUD3 P2RY12 PDLIM4 PGAP3 POLDIP3 PPM1K PRKAG3 PTGIS PTK7 PTPN1 PUS7 QARS1 QRSL1 RASSF9 RBMX2 RDH5 RDX RFX6 RIC8A RMDN1 RNF208 RNF220 RTN4IP1 SGPP2 SLC22A8 SLC6A15 SRP72 SSTR2 TEDC1 TEX26 TFB2M THBS1 TKFC TMEM209 TMEM54 TOMM40L TRIP12 UGDH UPB1 WDR75 WIPI1 WNT5B WSCD2 XPO5 ZNF215 ZNF296 ZNF621

Column: ECE3-15-e72286-s004.xlsx-PSGs_in_large-bodied_mustelidae-PSGs
Genes (124): ACSS1 ADPRH AHSG ALKBH6 ALKBH7 ARPIN ARRDC5 ASCL2 ASCL3 BOLA1 BRINP2 BTG4 C1GALT1C1 CABLES1 CCL21 CD2 CDA CDRT4 CEND1 CENPI CFTR CLDN20 COPRS COQ10A COQ4 CTXN3 DNAJB11 DPEP1 DYNC1LI2 ECHDC1 ENOX2 EQTN FAM110A FAM20A FASTKD1 FBXO4 FBXO47 FLYWCH2 GINM1 GIT1 GLRX2 GLTPD2 GPM6B GSAP GTF2E1 HRK IHH IL31 ISG20L2 ISX KLHL36 KLK5 KNOP1 LRRTM1 LXN LYG1 LYZL6 MAP3K6 MAS1 MBD3L1 MFSD12 MOCS2 MRPS14 MSANTD3 MTERF1 MYOD1 MYSM1 NAA16 NDUFS5 NFKBIB NHP2 NINJ1 NPAS1 OLFM4 OPN3 PAQR9 PARP14 PEBP1 PHF24 PIM2 PLXDC1 PPP1R17 PPT1 PRPH2 PRXL2C PTAR1 PTPRR PVRIG RDX RTL4 RWDD3 SAXO3 SCGN SCUBE3 SDHAF1 SFTPD SH3BGR SLC18A3 SMIM11 SPIB SWAP70 TAC1 TAF1 TAPBPL TBC1D16 TCTN1 TECRL TEX50 THUMPD2 TIFA TMEM217 TMEM278 TP53I3 TRHR TXN2 UBXN4 WAPL WASHC3 XPC XPNPEP2 ZG16 ZMAT5 ZNF524 ZPLD1

Column: ECE3-15-e72286-s004.xlsx-REGs_in_large-bodied_mustelidae-REGs
Genes (361): AARS2 AARSD1 ABCD4 ABRAXAS2 ACADM ACADSB ACKR3 ACKR4 ACSL5 ACSS2 ADRA1B AFAP1L1 AHSA1 ALB ALDH1A3 ALDH6A1 ALKBH7 ANKRD61 APBB3 APOD AQP5 ARAP1 ARHGEF37 ARK2C ARL6IP5 ARRDC2 ARRDC5 ASAP1 ASB16 ASB4 ASB9 ASPRV1 ATP8B1 AVIL BCAT2 BCL2L11 BDKRB2 BFSP1 BFSP2 BMX BTD CACNG6 CALHM4 CALN1 CAMK1 CBX5 CCNB2 CD74 CDA CDH12 CDK15 CDK4 CDKN2D CEND1 CEP15 CERS3 CETN2 CFTR CHAT CIB3 CIBAR1 CISH CLCN5 CLDN23 CLEC2L CLN8 CMTM4 CNGA2 CNGA4 COL6A1 COLEC12 COMMD2 COMMD3 COMMD8 COQ9 CPA4 CRAT CRMP1 CTNNB1 CTR9 CTSA CXCL14 DCK DFFA DGKG DHRS7B DIS3 DNAJC28 DND1 DOLK DPY19L4 DPYS DRAM2 DRD1 DTX3 DUSP3 DUSP6 ECHDC1 EIF2AK1 EIF2S3 EIF3K EMG1 ENTPD5 EPHA4 EPS8 EXOC8 FAABTP FADS1 FAM20A FATE1 FBXL16 FBXO38 FDFT1 FEM1C FGF12 FICD FLI1 FOXN2 FSCN1 FXYD7 GABRA6 GALR1 GFRA3 GIMD1 GJA8 GLP2R GMFG GNAT3 GPBAR1 GPC6 GPM6B GPR142 GPR63 GPRC5A HAPLN1 HAPLN4 HCN3 HELQ HMGB4 HOXA9 HS2ST1 HSPA9 IGF1R INKA1 IQCB1 ISG20L2 ITGA11 KCNJ16 KCTD9 KIAA1958 KLHDC9 KLHL27 KYAT1 KYAT3 LGSN LINGO4 LITAF LMCD1 LPAR2 LRFN2 LSG1 LTBR LYPLAL1 MAL MAP2K4 MARK1 MAS1 MAT1A MBD3L1 MBIP MBOAT2 MC4R MCM7 MDH1 ME2 MGST1 MIER1 MOCS3 MPZL3 MRPL43 MRPS14 MRPS5 MTPN MTX2 MVB12A MYCL NAA16 NAT9 NCKAP1L NCOA7 NDC80 NEK10 NFE2L2 NFKBIA NFKBIB NFYA NGB NINJ1 NMNAT1 NOG NPAS1 NPY4R2 NR2C1 OBI1 OGDH OIP5 OSGEP OVOL3 PAICS PAPSS2 PARP6 PCCB PCOLCE2 PCYT1A PDK4 PDLIM1 PDLIM7 PDZD11 PEF1 PERP PEX5L PEX7 PFDN2 PHB2 PI15 PITPNM1 PLA2G1B PLEKHF2 PLLP PLPPR1 PLXNA2 POFUT3 POLD1 POLDIP3 POLE3 PON1 POP5 POPDC3 PPM1J PPP1R3C PRKAG3 PRKRIP1 PRR19 PRXL2C PSENEN PSMC3IP PTK2B PTPN3 PUS3 QDPR RAB22A RAB28 RAB29 RAB32 RAB3D RAD1 RASGRP3 RDH11 RDX RFC3 RFXANK RGS21 RIBC1 RIMS4 RND1 RNF38 RNF39 RP2 RPE65 RPL24 RPS6KB2 RPS6KL1 RWDD2A S100A8 SDC3 SEC62 SEMA3E SF1 SH3BGR SH3PXD2B SHF SIRT5 SKIC2 SLC12A3 SLC13A3 SLC17A6 SLC1A7 SLC22A13 SLC25A19 SLC25A48 SLC25A51 SLC26A3 SLC36A1 SLC66A1 SLC6A20 SLC6A5 SLX9 SMIM30 SMPD1 SNRNP70 SNURF SPACA9 SPRY1 SPTLC2 SPTLC3 STAP2 STOML2 STX19 SUDS3 SUPT3H SYP SYT9 TAF1 TAX1BP1 TCAF1 TDO2 TIFA TIPE3 TLN1 TM6SF2 TMED10 TMEM167B TMEM198 TMEM276 TMPRSS6 TMTC1 TOMM40L TP53I3 TPP2 TRAM1L1 TRAP1 TRIM66 TRIM68 TRMT1 TRMT112 TSHB TSPAN12 TSPO UBE2O UCHL3 UNC5D UPK1A USP19 USP44 USP54 WBP1 WDR36 WDR77 WDR83OS WDTC1 XKR7 XYLB YIPF3 ZBTB12 ZBTB16 ZG16 ZNF335 ZNF425 ZNF507 ZNF70 ZSWIM1

Column: ECE3-15-e72286-s004.xlsx-PSGs_in_small-bodied_mustelidae-PSGs
Genes (93): ABCF3 ABHD14B AKIP1 ALDH9A1 APOA2 ART3 ASB18 ATP4A B3GALT5 B3GNT7 BCL2L11 BLOC1S2 BSPRY CCDC34 CD2 CD44 CDK5R1 CLDN20 CLVS1 CPS1 CRISP2 DENND3 DEPDC1 DHTKD1 DHX35 E2F6 ECPAS ELP6 ENTPD1 ETV7 FGFBP3 FNIP2 GADL1 GSS HAPLN2 HEATR5A HMX2 HYAL2 HYI IDH3A INPP5K INTS5 IQCB1 KLHL6 LHPP LRRN2 LYVE1 LYZ MAPT MORC4 MTHFD1 MTIF2 MYADM NUS1 OLFM4 OPN3 PDCL2 PHF13 PHF23 PRG2 PSORS1C2 PVRIG PXDC1 RAB27B RPRD2 RPS6KL1 SCGN SLC1A1 SLC1A3 SLC26A9 SNX9 SOX8 SPATA45 SULT2B1 TACR1 TAP1 TCP11L2 TERF2IP TEX29 TFB2M THAP6 TMC7 TMEM145 TMEM253 TMEM64 TOLLIP TRIM14 UBE2L6 WDR4 WDR75 ZC2HC1A ZHX3 ZNF774
